Paper: PMC8630632
Gene lists read by software from the paper's tables and supplementary files (Rummagene). Names were converted to human gene symbols, whatever the organism studied; row order is not kept.

Column: fmed-08-746920.nxml--Unnamed_0
Caption: summary of recent studies of drugs designed to treat fibrosis by targeting cell metabolism (**Table 1**)  Metabolic targets for inhibition and promotion of fibrosisAMPKPPAR-αCPT1SGLT2HK2PFKFB3PKM2PDK1
Genes (5): SLC5A2, PDK1, HK2, PKM, PFKFB3
